Source: Rummagene, which extracts columns of genes from supplementary tables. Genes are given as human symbols even where the study used another organism, and not in the table's order.

Genes (22): ALPL, AXIN2, BCL6, CCL2, DKK1, FZD7, ITGBL1, KLHL22, LGR4, LGR5, LGR6, NPTX2, RAB14, RHBDD1, RNF6, SFRP1, SLC35C1, ST7L, TNIK, VANGL2, VDR, XIAP
Column: ijms-21-07697.nxml--Protein
Caption: enhances the Wnt/β-catenin transcriptional activity, and the expression of its downstream target genes [15] (**Table 1**)  Proteins involved in several tumours, their alteration, targets, and impact on tumoursRNF6LGR5TNIKKYA1797KBCL6ZEB2 and ZEB1XIAPRHBDD1SLC35C1NPTX2KLHL22CCL2LGR4ST7LTMEDWnt5aNek2BVANGL2HePTPDLC-3DKK1SFRP1AXIN2LGR6RAB14FZD7ITGBL1ALPLVDR

Paper: PMC7589708
